Gene lists read by software from the paper's tables and supplementary files (Rummagene). Names were converted to human gene symbols, whatever the organism studied; row order is not kept.

Genes (8): PIK3CA PPARA STAT3 HMGCR JAK2 LDLR TNF AKT1
Column: pharmaceuticals-17-01426.nxml-Table_7-Target_Name

Paper: PMC11597782
